Paper: PMC7272581
Gene lists read by software from the paper's tables and supplementary files (Rummagene). Names were converted to human gene symbols, whatever the organism studied; row order is not kept.

Column: fimmu-11-00941.nxml--Locus
Caption: that there were no significant allelic differences for HLA-DPA1 and HLA-DRA (Figures 2D–J and **Table 2**)  Comparison of the lowest and highest expressed alleles of each locus using normalized reads at median in peripheral blood mononuclear cells (PBMCs)HLA-AHLA-BHLA-CHLA-DPA1HLA-DPB1HLA-DQA1HLA-DQB1HLA-DRAHLA-DRB1HLA-DRB3HLA-DRB4HLA-DRB5
Genes (12): HLA-A, HLA-B, HLA-C, HLA-DPA1, HLA-DPB1, HLA-DQA1, HLA-DQB1, HLA-DRA, HLA-DRB1, HLA-DRB3, HLA-DRB4, HLA-DRB5
